Source: Rummagene, which extracts columns of genes from supplementary tables. Genes are given as human symbols even where the study used another organism, and not in the table's order.

Genes (199): ABCB1, ABCG2, ACTA2, AJUBA, AKT1, AKT2, ALDH1A1, ANGPT2, AR, ATM, ATR, B2M, BAK1, BAX, BCL2, BCL2L1, BCL2L11, BECN1, BID, BIRC2, BRCA1, BRCA2, CASP3, CASP7, CASP8, CASP9, CCL2, CCL5, CCNA2, CCNB1, CCND1, CCNE1, CCNE2, CCR7, CD163, CD19, CD274, CD3E, CD4, CD44, CD68, CD80, CD86, CD8A, CDH1, CDH2, CDK2, CDK4, CDK6, CDKN1A, CDKN1B, CDKN2A, CHEK2, CIITA, CLDN1, CREBBP, CSF1R, CTAG1B, CTLA4, CTNNB1, CTTN, CXCL12, CXCL8, CXCR4, DLL1, DNMT3A, DVL2, EGFR, EP300, EPAS1, ERBB2, ERBB3, ERCC1, ESR1, EZH2, FADD, FAS, FAT1, FGF2, FGF7, FGFR1, FGFR2, FN1, FOXP3, GLI1, GLS, GZMB, HAVCR2, HDAC1, HDAC2, HES1, HIF1A, HLA-A, HLA-B, HLA-C, HRAS, IL10, IL1B, IL6, ITGA2, ITGA5, ITGAM, ITGB1, ITGB4, JAG1, JAK1, JAK2, KMT2D, KRAS, KRT14, KRT17, KRT5, KRT8, LAG3, LAMA3, LAMB3, LAMC2, LDHA, LGR5, LRP6, MAGEA3, MAP1LC3B, MAPK1, MAPK14, MAPK3, MCL1, MMP1, MMP13, MMP2, MMP3, MMP7, MMP9, MS4A1, MTOR, MYC, NANOG, NBN, NOTCH1, NOX4, NRAS, NSD1, PCNA, PDCD1, PDGFA, PDGFB, PDGFRB, PDPN, PHGDH, PIK3CA, PIK3R1, PIK3R2, PKM, POU5F1, PRF1, PROM1, PTCH1, PTEN, PTK2, RAD51, S100A4, S100A9, SALL4, SF3B1, SHH, SLC1A5, SLC2A1, SLC7A5, SMO, SNAI1, SNAI2, SOX2, SOX9, STAT1, STAT3, STAT5A, STAT6, TAP1, TET2, TGFB1, TGFBR2, TIGIT, TLR4, TNF, TOP2A, TP53, TP53BP1, TP63, TUBB3, TWIST1, ULK1, VEGFA, VEGFC, VIM, WNT1, WNT5A, XRCC1, YAP1, ZEB1, ZEB2
Column: mmc2.xlsx-Major_Cancers_4GPT-Unnamed_22

Genes (336): ABL1, ACVR1B, ADAM17, ADAMTS5, AFAP1, AGTR1, AKAP9, AKT1, AKT2, AKT3, ALDH1A1, ALDOA, ANKRD11, APAF1, APC, AR, AREG, ARID1A, ARID2, ASPM, ATR, B2M, BAD, BAX, BBC3, BCL2, BCL2L1, BCL6, BID, BIK, BMI1, BRAF, BRCA1, BRCA2, BTC, CALM1, CAMK2A, CAPN2, CASP3, CASP8, CCL18, CCL2, CCL20, CCL5, CCND1, CCND2, CCND3, CCNE1, CD274, CD40, CD40LG, CD44, CD80, CD86, CDH1, CDH3, CDK1, CDK2, CDK4, CDK6, CDKN1A, CDKN1B, CDKN2A, CDKN2B, CETN2, CHD4, CHUK, CIC, CLDN3, CLMB, COL1A1, COL1A2, COL6A3, CSF1, CSF1R, CTLA4, CTNNB1, CXCL1, CXCL10, CXCL12, CXCL2, CXCL5, CXCL8, CXCR4, DLL4, DPYD, DSG3, DUSP6, E2F1, EGF, EGFL7, EGFR, EGLN1, ENO1, EPAS1, EPHA2, EPHA4, EPHA7, EPHB2, EPHB4, ERBB2, ERBB3, ERCC2, ERCC3, EREG, ETS1, EXOSC2, FADD, FANCA, FANCD2, FANCE, FANCG, FAT1, FBXW7, FGFR1, FGFR2, FGFR3, FGFR4, FLOT1, FOS, FOSL1, FOSL2, FOXP3, GADD45A, GAS6, GEN1, GNA11, GNA12, GNAQ, GNAS, GRB2, GRHL2, GZMB, HAVCR2, HBEGF, HDAC1, HDAC2, HDAC3, HIF1A, HK2, HMGA2, HNF1A, HOXA9, HOXB13, HRAS, HRH1, ID1, ID2, IDO1, IDO2, IFNB1, IFNG, IGF1R, IKBKB, IKBKG, IL10, IL11, IL13, IL17A, IL18, IL1B, IL2, IL21, IL22, IL23A, IL4, IL6, IRF1, IRF2, ITGA3, ITGA6, ITGAV, ITGB1, ITGB4, JAK1, JAK2, JUN, KDM5A, KDM6A, KIF11, KIT, KLF4, KMT2C, KMT2D, KRAS, LAG3, LAMC2, LDHA, LDHB, LEF1, LMNA, LRP1B, LRP5, MAFB, MAP2K1, MAP2K2, MAPK1, MAPK14, MAPK3, MAPKAPK2, MCL1, MDM2, MDM4, MEF2C, MET, MIEN1, MLH1, MMP1, MMP10, MMP11, MMP12, MMP2, MMP3, MMP7, MMP9, MPL, MTOR, MYC, MYD88, NANOG, NCOA3, NCOR1, NECTIN1, NEK2, NF1, NF2, NFE2L2, NFKB1, NFKB2, NFKBIA, NIPBL, NOTCH1, NOTCH2, NOTCH3, NOTCH4, NRAS, NSD1, NT5E, PDCD1, PDCD1LG2, PDGFC, PDGFD, PDGFRA, PDGFRB, PFKFB3, PIK3CA, PKM, PLAUR, PLCE1, PLK1, PMAIP1, POLD1, POM121, POU5F1, PRF1, PRKCA, PSEN1, PSEN2, PTEN, PTK2, PTPN11, RAD51, RAD52, RARA, RASGRF1, RASGRP1, RB1, RBPJ, RELA, RGS2, RICTOR, RIPK1, RIPK3, RNF43, ROS1, RUNX1, RUNX3, SCN5A, SEC23A, SERPINE1, SF3B1, SLC2A1, SMAD2, SMAD3, SMAD4, SMARCA4, SMARCB1, SMARCC1, SNAI1, SNAI2, SNAI3, SOD2, SOS1, SOX2, SPOP, SRC, SRCIN1, STAG2, STAT1, STAT3, STAT5B, STK11, TAP1, TAP2, TCF7, TERF1, TERF2, TERT, TGFBR1, TGFBR2, THBS1, TICAM1, TIMP1, TIMP2, TLR2, TLR4, TLR9, TNF, TNFSF10, TP53, TWIST1, UGT1A1, VEGFA, VEGFC, VHL, WWOX, XIAP, YAP1, ZBTB16, ZEB1, ZEB2, ZFP36, ZFTA, ZMYND11, ZNF217, ZNF703
Column: mmc2.xlsx-Major_Cancers_4GPT-Unnamed_23

Genes (185): ABL1, ACVR1B, ADAM17, AGK, ALK, APC, ARID1A, ARID1B, ATM, ATR, AXIN1, AXL, B2M, BACH2, BAP1, BCL10, BCL2L11, BCL6, BCOR, BIRC3, BIRC5, BLNK, BRAF, BRCA1, BRCA2, BTK, CARD11, CASP8, CBFB, CBL, CCNE1, CD274, CD44, CD74, CD79B, CDK12, CDK4, CDK6, CDKN1A, CDKN2A, CHEK2, CIITA, CLTC, CREBBP, CTLA4, CTNNB1, DDR2, DUSP22, EGFR, EML4, ENG, EP300, ERBB2, ERCC1, ERCC5, EZH2, FAS, FASLG, FBXW7, FGF19, FGF3, FGF4, FGFR1, FGFR2, FGFR3, FGFR4, FLT1, FLT3, FOXO1, FOXP1, GATA3, GATA6, GNA11, HAVCR2, HIF1A, HRAS, IDH1, IDH2, IKZF1, IKZF3, IRF4, IRS1, IRS2, ITCH, JAK2, JAK3, KDR, KEAP1, KIT, KRAS, LAG3, LAT, LIFR, MALT1, MAP2K1, MDM2, MDM4, MET, MGMT, MPL, MSH2, MSH6, MYC, MYD88, NF1, NF2, NFE2L2, NFKBIE, NKX2-1, NOTCH1, NOTCH2, NPM1, NRAS, NTRK1, OGG1, PAX5, PAX8, PDCD1, PDCD1LG2, PDE4DIP, PDGFRA, PDGFRB, PIK3CA, PIK3R1, PIM1, PLCG2, PMS2, PON1, PPM1D, PRDM1, PRKCI, PTEN, PTPN11, PTPRD, RAD21, RAD50, RARA, RB1, RBM10, RET, RIT1, ROS1, RUNX1, SDHA, SDHB, SDHC, SDHD, SETD2, SH2B3, SH2D1A, SKP2, SMAD4, SMARCA4, SMARCB1, SMO, SOCS1, SOS1, SOX2, SPOP, SRP9, STAT3, STAT5A, STAT5B, STK11, SYK, TBL1XR1, TERT, TNFAIP3, TNFRSF11A, TNFRSF14, TNFSF11, TP53, TP63, TP73, TPMT, TSC1, TSC2, VEGFA, VHL, WT1, XIAP, XPC, XRCC1, XRCC5, XRCC6
Column: mmc2.xlsx-Major_Cancers_4GPT-Unnamed_24

Genes (200): ALK, APC, ARID1A, ARID2, ATM, ATR, AURKA, AURKB, AXIN1, AXIN2, AXL, BAK1, BAX, BCL2, BCL2L1, BMP4, BMP7, BRAF, BRCA1, BRCA2, BUB1, CCL2, CCL5, CCNB1, CCNB2, CCND1, CCND3, CCNE1, CCNE2, CD274, CDC20, CDH1, CDH2, CDK4, CDK6, CDKN2A, CENPF, CHEK1, CHEK2, CRKL, CTNNB1, CXCL12, CXCL8, CXCR4, DDR2, EGFR, EIF4EBP1, EML4, ERBB2, ERCC1, ERCC2, ERCC3, ERCC4, ERCC5, FANCA, FANCD2, FGFR1, FGFR2, FGFR3, FGFR4, FLOT1, FLT1, FLT4, FOS, FOSL1, FOSL2, FOXC1, FOXC2, FOXM1, FZD2, FZD7, HIF1A, IGF1R, IL10, IL6, ITGB1, JAK1, JAK2, JAK3, JUN, KDR, KEAP1, KIT, KMT2C, KMT2D, KRAS, KRT14, KRT17, KRT5, KRT7, LRP5, LRP6, MAD2L1, MAP2K1, MAP2K2, MAPK1, MAPK11, MAPK14, MAPK3, MAPK8, MAPK9, MCL1, MDM2, MDM4, MET, MLH1, MMP2, MMP9, MSH2, MSH6, MUC1, MUC16, MUC5B, MYC, NF1, NKX2-1, NKX2-8, NOTCH1, NOTCH2, NOTCH3, NOTCH4, NTRK1, NTRK2, NTRK3, PALB2, PARP1, PARP2, PBRM1, PDCD1LG2, PDGFA, PDGFB, PDGFRA, PDGFRB, PIK3CA, PLK1, PMS2, PRKCA, PRKCB, PRKCD, RAD50, RAD51, RAD52, RAD54L, RB1, RET, RHEB, RICTOR, ROS1, RPS6KB1, SERPINE1, SFTPA1, SFTPA2, SFTPB, SFTPC, SFTPD, SKP2, SMAD1, SMAD2, SMAD3, SMAD4, SMAD5, SMARCA4, SMARCB1, SNAI1, SNAI2, SOCS1, SOCS3, SOX2, SPP1, STAG2, STAT1, STAT3, STAT5A, STAT5B, STK11, TERT, TGFBR1, TGFBR2, TIMP1, TIMP2, TOP2A, TP53, TP63, TWIST1, TWIST2, UBE2C, VEGFA, VEGFB, VEGFC, VEGFD, VIM, WWTR1, XRCC1, XRCC2, XRCC3, YAP1, YWHAB, YWHAZ, ZEB1, ZEB2
Column: mmc2.xlsx-Major_Cancers_4GPT-Unnamed_27

Genes (191): ABCB1, ADAM17, AFP, AKT2, ALB, ALDH1A1, ALDH2, AMACR, ANXA2, APEX1, APOA1, ASGR1, AURKA, AURKB, AURKC, AXIN2, BCL2, BCL2L1, BIRC3, BIRC5, BRCA1, BRCA2, BUB1, CA9, CCNA2, CCNB1, CCND1, CCNE1, CD24, CD44, CDC20, CDC25A, CDC37, CDC6, CDH1, CDH17, CDK1, CDK2, CDK4, CDK7, CDKN3, CEACAM5, CHEK1, CHEK2, CLDN1, CTNNB1, CXCL8, CXCR4, CYC1, CYP2E1, CYP3A4, DAB2IP, DHFR, DLL1, DLL4, DNMT1, EIF3H, EPAS1, EPCAM, ERBB2, ERBB3, ESM1, EZH2, FABP1, FGF19, FGFR4, FLT3, FOXO3, FUT8, G6PD, GDF15, GLUL, GPC2, GPC3, GSTA1, GSTA2, GSTA3, GSTA4, GSTO1, GSTO2, GSTP1, GSTT1, GSTT2, GSTZ1, HDAC2, HEY1, HGF, HIF1A, HNF4A, HSP90AA1, HSP90AB1, IFITM3, IFNG, IGF1R, IGF2, IL6, ITGA6, JAG1, KDR, KIF11, KIF20A, KLK6, KRAS, KRT18, KRT19, LCN2, LIN28B, LOXL2, LYVE1, MAPK1, MCM10, MCM2, MCM6, MDK, MDM2, MELK, MET, MMP14, MMP2, MMP7, MMP9, MTOR, MUC1, MYC, NAA35, NANOG, NCOA3, NNMT, NOTCH3, NRAS, NRP1, PCNA, PDCD4, PDGFRB, PDK1, PIK3CA, PKM, PLK1, PLK4, PPARG, PRKAA1, PROM1, PTEN, PTK2, PTPN11, RAC1, RACGAP1, RAD51, RAN, RPS6, SART3, SATB2, SERPINB5, SERPINE1, SKP2, SNAI1, SOX2, SOX4, SOX9, SPARC, SPINK1, SPP1, STAT3, STMN1, SULF1, SULT1A1, SULT1E1, SULT2A1, TACSTD2, TERT, TGFB1, TGFBR2, THBS1, TIMP2, TOP2A, TP53, TTK, TWIST1, TYMS, UBE2C, UBE2S, UBE2T, UCHL1, UGT2B7, VEGFA, VEGFC, WNT5A, WT1, XIAP, YY1, ZEB2
Column: mmc2.xlsx-Major_Cancers_4GPT-Unnamed_28

Genes (200): ABCB11, ABCC2, ABCG2, ACTA2, AFP, AGR2, AKT1, ALB, ALDOB, ANGPT2, APOA1, APOB, APOC3, APOE, ARID1A, ATP7B, AXIN1, BAX, BCL2, BMP4, BRAF, BRCA1, BRCA2, CASP3, CASP8, CASP9, CCL2, CCL5, CCN2, CCNA2, CCNB1, CCND1, CD24, CD274, CD34, CD44, CD47, CDH1, CDH17, CDH2, CDH5, CDK1, CDK2, CDK4, CDK6, CDKN2A, CETP, COL1A1, CP, CTLA4, CTNNB1, CXCL1, CXCL12, CXCL2, CXCL8, CYP1A2, CYP2E1, CYP3A4, DGCR8, DICER1, DKK1, DLK1, DLL4, E2F1, EGFR, EPCAM, F10, F9, FAP, FAS, FASLG, FGF19, FGF2, FGF21, FGFR1, FGFR2, FGFR3, FGFR4, FOXA2, G6PC1, GCK, GLI1, GPC1, GPC2, GPC3, GPC4, HAMP, HAVCR2, HFE, HIF1A, HMGCR, HNF1A, HNF1B, HNF4A, HSPA1A, IGF1R, IGF2, IL6, ITGA2, ITGA5, JAG1, JAG2, KDR, KEAP1, KRAS, KRT19, LAG3, LGR5, LOX, LPL, LRP1, MCL1, MDK, MET, MKI67, MLH1, MMP1, MMP13, MMP2, MMP3, MMP7, MMP9, MSH2, MSH6, MTOR, MUC1, MUC16, MYC, NANOG, NFE2L2, NOTCH1, NOTCH2, NOTCH3, NOTCH4, NR1H4, NR1I2, NR1I3, NRAS, ONECUT1, PCK1, PCK2, PCNA, PCSK9, PDCD1, PDGFA, PDGFB, PDGFC, PDGFRB, PECAM1, PIK3CA, POU5F1, PPARG, PPARGC1A, PRKAA1, PROM1, PTEN, RAD51, RB1, SERPINA1, SERPINE1, SERPINE2, SHH, SIRT1, SIRT6, SLC10A1, SLC22A1, SLC22A7, SLC25A1, SLC25A13, SLC40A1, SNAI1, SNAI2, SOX9, SPINK1, SPP1, STAT3, TERF2, TERT, TGFB1, TGFBR2, THBS1, THBS2, THY1, TIGIT, TIMP1, TIMP2, TIMP3, TLR4, TOP2A, TP53, TWIST1, UGT1A1, VEGFA, VIM, VWF, WNT3A, WNT5A, WWTR1, YAP1, ZEB1
Column: mmc2.xlsx-Major_Cancers_4GPT-Unnamed_30

Genes (306): ACAA1, ACACA, ACLY, ACSS2, ACTA2, AFP, AKT1, ALB, ALDH1A1, ANXA2, APOA1, APOA2, APOB, APOC1, APOC2, APOC3, APOC4, APOE, AREG, ARID1A, ARID2, ASNS, AURKA, AURKB, AXIN1, BAX, BCL2, BCL9, BIRC5, BRCA1, BRCA2, CASP3, CASP8, CAT, CCL2, CCL20, CCL5, CCN1, CCN2, CCNA2, CCNB1, CCND1, CD24, CD44, CD47, CDC20, CDK1, CDK4, CDKN1A, CDKN2A, CDKN3, CEACAM1, CENPF, CKAP2, COL1A1, COL1A2, COL3A1, CP, CPT1A, CPT2, CRP, CTNNB1, CTSL, CXCL8, CXCR4, CYP1A2, CYP2C19, CYP2C9, CYP2D6, CYP2E1, CYP3A4, DKK1, DLK1, DVL1, DVL2, E2F1, E2F2, E2F3, E2F4, EGFR, EMP3, EPCAM, EPHB2, ERBB2, EZH2, F2, F7, FABP1, FABP4, FABP5, FASN, FAT1, FGA, FGB, FGF19, FGF2, FGF21, FGFR4, FN1, FOS, FOSB, FOXA1, FOXA2, FOXM1, FOXO1, FOXO3, GADD45B, GAPDH, GATA4, GATA6, GINS1, GINS2, GOLM1, GPC1, GPC3, GPX1, GSTA1, GSTP1, H2AC6, H3C3, HAMP, HFE, HMGA1, HMOX1, HMOX2, HNF1A, HNF1B, HNF4A, HOOK1, ID1, ID2, IFI27, IGF1, IGF2, IGFALS, IGFBP1, IGFBP3, IKBKE, IL1B, IL6, INHBE, ITGA2, ITGA5, ITGA6, ITGB1, ITGB4, JUN, KIF11, KIF20A, KIF2C, KIF4A, KNL1, KRT18, KRT19, KRT7, KRT8, LAPTM4B, LDHA, LDHB, LDLR, LEF1, LGALS1, LGR5, LMNB1, LRATD2, LRP6, MBL2, MCM2, MCM4, MCM6, MCM7, MDM2, MEF2A, MEF2C, MET, MKI67, MLH1, MMP13, MMP14, MMP2, MMP7, MMP9, MTHFD2, MYBL2, MYC, NDC80, NEDD9, NEK2, NEK6, NF2, NFKB1, NME1, NOD2, NPM1, NQO1, NR0B2, NR1H4, NR1I2, ONECUT1, ONECUT2, PCNA, PDCD4, PDGFRB, PGAM1, PIK3CA, PLK1, PPARA, PPARG, PPARGC1A, PRC1, PRKCA, PRKCD, PRKCE, PROM1, PSMD1, PSMD4, PTEN, PTGS2, PTMA, PTPN11, PTTG1, PYGO2, RAB11FIP1, RAD21, RAD51, RAN, RB1, RBM10, RBM5, RELA, RRM2, RSPO3, RUVBL1, S100A4, SAA1, SAA2, SACK1D, SALL4, SAMHD1, SAT1, SCUBE1, SERPINA1, SERPINA3, SERPINE1, SFRP1, SFRP5, SHC1, SIRT1, SIRT3, SLCO1B3, SMAD2, SMAD4, SMARCA4, SMC4, SNAI1, SNAI2, SNRPD1, SNRPE, SOD1, SOD2, SOX4, SOX9, SPARC, SPINK1, SPP1, SRC, SREBF1, SREBF2, STAT3, STAT5A, STAT5B, STMN1, TACC3, TCF4, TERT, TFDP1, TGFBR2, THBS1, TIMM17A, TIMP1, TIMP2, TLR2, TLR4, TP53, TPX2, TUBB4B, TWIST1, TYMS, UBE2C, UCP2, UCP3, UGDH, UGT1A1, UGT1A6, UGT2B7, VANGL1, VANGL2, VEGFA, VIM, WDR5, WNT3A, WNT5A, WNT7B, YWHAZ, ZEB1, ZEB2
Column: mmc2.xlsx-Major_Cancers_4GPT-Unnamed_31

Genes (201): ADAM10, AKT1, AKT2, AKT3, ALDH1A3, ANO1, APC, AR, ARID2, ATR, AURKA, AXIN1, AXL, BAP1, BCL2, BCL2L1, BIRC5, BMP4, BRAF, BRCA2, CASP8, CASP9, CCL2, CCND1, CCNE1, CD274, CD276, CD34, CD44, CD70, CDH1, CDK2, CDK4, CDK6, CDKN1A, CDKN1B, CDKN2A, CEBPB, CHEK2, CHUK, COTL1, CRK, CRKL, CTLA4, CTNNB1, CXCL10, CXCL12, CXCL8, CXCR4, DDB2, DDR2, DVL2, EIF1AX, ENG, ERBB4, ERCC3, ERCC5, EZH2, FAS, FERMT2, FGF2, FGFR3, FLT1, FLT4, FOXO1, FOXO3, FOXO4, FZD6, GALNT3, GLI1, GLI2, GNA11, GNAQ, GRB2, HGF, HHIP, HIF1A, HRAS, HSP90AA1, ICAM1, IDH1, IDO1, IDO2, IFNG, IGF1R, IKBKB, IL6, ITCH, JAK1, JUN, KDM5B, KDR, KEAP1, KIT, KLF4, LAG3, LATS1, LGALS1, LGALS3, LRP6, MAGEA3, MAGEA4, MAP3K8, MC1R, MCAM, MCL1, MDM2, MDM4, MEN1, MET, MITF, MKI67, MLH1, MMP1, MMP14, MMP2, MMP9, MSH2, MSH6, MTOR, MX2, MYC, NANOG, NEDD9, NF1, NFKBIA, NOTCH1, NRAS, OCA2, PAX3, PDCD1LG2, PDGFB, PDGFRA, PIK3CA, PLAUR, PML, PMS2, PPARG, PRKDC, PRRT2, PTCH1, PTEN, PTK2, RAC1, RAD50, RAD51, RASSF1, RB1, RELA, RHEB, RICTOR, RPTOR, RUNX2, S100B, SDHB, SDHD, SERPINE1, SETD2, SIRT1, SLC45A2, SMAD1, SMAD4, SMAD5, SMO, SNAI1, SNAI2, SOS1, SOX10, SOX2, SOX9, SPARC, SPRED1, SRC, STAT3, TANK, TEK, TERT, TGFBR2, THBS1, TIMP3, TNF, TP53, TRPM1, TSC1, TSC2, TWIST1, TWIST2, TYRP1, UBE2L3, VCAM1, VEGFA, VEGFC, VHL, WHR1, WNT5A, XIAP, XPC, XRCC1, XRCC3, YAP1, ZEB1
Column: mmc2.xlsx-Major_Cancers_4GPT-Unnamed_32

Genes (197): ABCB5, ABCG2, ABL1, ABL2, AKT1, AKT2, ALDH1A1, ALDH1A3, ANXA1, ANXA2, AR, ARID2, AXIN1, AXL, BMI1, BMP2, BMP4, BMP7, BRAF, CALM1, CALM2, CALM3, CCND1, CD44, CDC42, CDH1, CDH2, CDK2, CDK4, CDK6, CDKN2A, COL1A1, COL3A1, CREBBP, CRK, CRKL, CSF1R, CTNNB1, CTNNBIP1, CTSD, DCT, DKK1, DKK3, DLL1, E2F1, EDN3, EDNRB, EED, ELF3, EP300, EPCAM, EPHA2, EPHB2, ERBB2, ERBB4, ESR1, ESR2, EZH2, FGF2, FGFR1, FGFR2, FGFR3, FOS, FOXM1, FRZB, FYN, FZD2, FZD7, GLI1, GLI2, GNA11, GNAQ, GRB2, GRB7, GSK3B, HDAC1, HDAC2, HES1, HMGA2, HRAS, IGF1R, ITGA4, ITGA5, ITGB1, ITGB3, JAG1, JAK2, JUN, KDM1A, KDM5B, KIT, KRAS, KRT18, KRT19, KRT8, LAMA4, LAMC2, LCK, LEF1, LIN28A, LIN28B, MAP2K1, MAP2K2, MAPK1, MAPK3, MAX, MDM2, MET, MITF, MLANA, MMP14, MMP2, MMP9, MTOR, MYC, NANOG, NCOA1, NCOA2, NF1, NFATC1, NFATC2, NFATC3, NFATC4, NOTCH1, NR3C1, NRAS, PAX3, PDGFRB, PIK3CA, PIK3R1, PLCB1, PLCB2, PLCG1, PLCG2, PMEL, POU5F1, PPARG, PRKAA1, PRKCA, PRKCD, PRKCE, PTCH1, PTEN, RAB27A, RAC1, RAC2, RAF1, RB1, RET, RHOA, RICTOR, ROCK1, ROCK2, RPTOR, RSPO3, RXRA, S100B, SALL4, SERPINE1, SHC1, SHH, SMAD2, SMAD3, SMAD4, SMAD7, SMO, SNAI1, SNAI2, SOCS3, SOS1, SOX10, SOX2, SOX9, SRC, STAT3, STK11, SUZ12, TCF7L2, TERT, TGFBR1, TGFBR2, TIMP1, TIMP2, TP53, TSC2, TWIST1, TYR, TYRP1, VAV1, VEGFA, VIM, WIF1, WNT1, WNT3A, WNT5A, YES1, ZEB1
Column: mmc2.xlsx-Major_Cancers_4GPT-Unnamed_35

Genes (183): ABL1, ABL2, ACVR1B, AKT1, ALK, APC, AR, ARID1A, ASXL1, ASXL2, ATM, AURKA, AURKB, AXIN1, AXL, BAP1, BCL10, BCL2, BCL2L1, BCL6, BCOR, BIRC3, BRAF, BRCA1, BRCA2, CARD11, CASP8, CBL, CCND1, CCND2, CCND3, CCNE1, CD19, CD22, CD274, CD5, CD79B, CDC73, CDH1, CDK2, CDK6, CDK8, CDKN2A, CDKN2B, CEBPA, CHEK2, CIC, CIITA, CRBN, CTNNB1, DAXX, DDR2, DEK, DNAH8, DNMT3A, EGFR, EPCAM, ERBB2, ERG, ETS1, ETV6, EZH2, FADD, FAS, FBXW7, FCER2, FGF19, FGF3, FGF4, FGFR1, FGFR2, FGFR3, FGFR4, FLT1, FLT3, FOXO1, FOXO3, GATA4, GATA6, GNAS, HDAC2, HGF, HNF1A, HOXA11, HOXA13, HOXA9, HOXC11, IDH1, IKZF1, IKZF3, INO80, IRF1, IRF2, IRF4, IRF8, JAK1, JAK2, KDM6A, KEAP1, KIT, KMT2A, KMT2C, KRAS, LMO1, MALT1, MAP2K4, MAX, MCL1, MDM2, MDM4, MED12, MEF2B, MEN1, MET, MGA, MLH1, MPL, MSH6, MTOR, MYC, MYCL, MYD88, NCOA2, NF1, NFKBIE, NOTCH1, NPM1, NSD2, NTRK1, NTRK2, NTRK3, PAK3, PALB2, PAX5, PBRM1, PDCD1LG2, PDGFRA, PDGFRB, PHOX2B, PIK3CA, PIK3R1, POLD1, PRDM1, PRDM16, PTEN, RAD21, RB1, RBM10, REL, RET, RNF43, ROS1, RUNX1, S1PR2, SETD2, SHH, SMAD4, SMARCA4, SMARCB1, SMO, SOX2, SPOP, SRC, STAT3, STK11, SYK, TET2, TGFBR1, TGFBR2, TNFAIP3, TNFRSF14, TP53, TP63, TRRAP, TSC1, TSC2, TTN, TWIST1, U2AF1, UBR5, VEGFA, XPO1, ZNF703
Column: mmc2.xlsx-Major_Cancers_4GPT-Unnamed_36

Genes (199): AKT1, ALDH1A1, ALDH1A3, ANGPT1, ANGPT2, ARID1A, ATM, B3GNT3, BRCA1, BRCA2, CA9, CCL2, CCL5, CCND1, CCNE1, CCR5, CCR7, CD151, CD163, CD1C, CD24, CD274, CD44, CD68, CDH1, CDH2, CDK4, CDK6, CDKN2A, CEACAM5, CEACAM6, CLDN4, COL1A1, COL3A1, COL4A1, COL6A1, COL8A1, CTLA4, CXCL1, CXCL10, CXCL11, CXCL12, CXCL2, CXCL5, CXCL6, CXCL8, CXCR4, DKK1, DLL1, DLL3, DLL4, DNMT1, DNMT3A, DNMT3B, E2F1, EGF, EGFR, EPAS1, EPCAM, ERBB2, ERBB3, ERBB4, EZH2, FAP, FBN1, FGF10, FGF2, FGF7, FGFR1, FGFR2, FGFR3, FGFR4, FLT1, FN1, FOS, FOXP3, FUT3, FUT6, GALNT14, GALNT3, GCNT2, GDF15, GLI1, GLI2, HDAC1, HDAC2, HDAC3, HIF1A, HLA-A, HLA-B, HLA-C, HNF1A, HNF1B, HNF4A, IGF1, IGF1R, IGF2, IL1B, IL6, IL6R, INHBA, ITGA1, ITGA2, ITGA5, ITGAV, ITGB1, ITGB3, ITGB4, ITGB5, JAG1, JAG2, JUN, JUND, KDR, KMT2C, KRAS, KRT19, KRT7, LAG3, LOX, LOXL2, LOXL4, MDK, MET, MFAP5, MKI67, MMP1, MMP11, MMP13, MMP14, MMP2, MMP3, MMP7, MMP9, MTOR, MUC1, MUC4, MUC5AC, MYC, NFKB1, NKX6-1, NOTCH1, NOTCH2, NOTCH3, NOTCH4, PALB2, PCNA, PDCD1, PDGFB, PDGFD, PDGFRA, PDGFRB, PDX1, PIK3CA, PROM1, PTCH1, PTEN, RB1, RELA, RNF43, ROBO1, S100P, SF3B1, SFRP1, SHH, SLIT2, SMAD4, SMO, SNAI1, SNAI2, SOX9, SPARC, STAT1, STAT3, STAT5A, STK11, TEK, TET2, TGFB1, TGFB2, TGFBR1, TGFBR2, TIGIT, TIMP1, TIMP2, TNF, TP53, TSC1, TWIST1, VEGFA, VEGFB, VEGFC, VEGFD, VIM, WNT2, WNT5A, XPO1, ZEB1, ZEB2
Column: mmc2.xlsx-Major_Cancers_4GPT-Unnamed_38

Genes (199): ADAM10, ADAM17, ADAM9, AGR2, AKT1, AKT2, AKT3, ALDH1A1, ALDH1A3, ALK, ANXA1, ANXA2, APC, ARID1A, AXIN1, AXIN2, BMP2, BMP4, BMP7, BRAF, BRCA2, CCL2, CCL5, CCN1, CCN2, CCND1, CCND2, CCND3, CCR7, CD24, CD44, CDH1, CDH2, CDK4, CDK6, CDKN1A, CDKN1B, CDKN1C, CDKN2A, CDKN2B, CDKN2C, CEACAM1, CEACAM6, COL1A1, COL3A1, CTNNB1, CXCL1, CXCL12, CXCL2, CXCL8, CXCR4, DCN, DLL1, DLL4, DNMT1, DNMT3A, DNMT3B, DVL1, DVL2, E2F1, E2F2, EGFR, EIF4E, EIF4EBP1, EPCAM, ERBB2, EZH2, FGF2, FGF7, FGFR1, FGFR2, FN1, FNDC3B, FOS, FOSL1, FOXA1, FOXA2, FOXM1, GATA6, GRB10, GRB2, GSK3B, HES1, HGF, HIF1A, HSP90AA1, HSP90AB1, HSPA1A, HSPA8, IGF1, IGF1R, IGF2, IGF2R, IL1B, IL6, IRF1, IRF3, IRF7, ITGA2, ITGA5, ITGA6, ITGB1, ITGB3, JAK2, JUN, JUNB, KLF4, KLF5, KMT2D, KRAS, L1CAM, LAMA3, LAMB3, LAMC2, LEF1, LOX, MAP2K1, MAP2K2, MAPK1, MAPK3, MDM2, MDM4, MET, MMP11, MMP14, MMP2, MMP7, MMP9, MTOR, MUC1, MUC16, MUC4, MYC, NCAM1, NFKB1, NFKB2, NKX6-1, NOTCH1, NOTCH2, ONECUT1, ONECUT2, PDPK1, PDX1, PIK3CA, PIK3R1, PIK3R2, PLAU, PLAUR, PROM1, PTEN, RALGDS, RASGRF1, RASGRP1, RASSF1, RB1, RHEB, RICTOR, RNF43, RPTOR, RRM2, RUNX2, RUNX3, S100P, SERPINE1, SLC2A1, SMAD2, SMAD3, SMAD4, SMARCA4, SMARCB1, SNAI1, SNAI2, SOS1, SOX11, SOX17, SOX2, SOX4, SOX9, SPARC, SPP1, STAT3, STAT5A, STAT5B, STK11, TCF7L2, TGFBR1, TGFBR2, TIMP1, TIMP2, TOP2A, TP53, TWIST1, VEGFA, VIM, WNT3A, WNT5A, ZEB1, ZEB2, ZNRF3
Column: mmc2.xlsx-Major_Cancers_4GPT-Unnamed_39

Genes (202): ABCC4, ACP3, ACSL3, ADAMTS1, AGR2, AKR1C3, AKT1, ANXA2, APC, AR, ARID1A, ASCL2, ATF3, ATM, ATRX, AURKA, AURKB, AXIN2, BATF3, BCL2, BCL2L1, BCL6, BIRC5, BRAF, BRCA1, BRCA2, BRD4, CAMKK2, CAV1, CCND1, CCNE1, CD44, CD82, CDH1, CDKN1B, CEBPB, CENPF, CHEK2, CHGA, CKS1B, CREB1, CRIPTO, CTBP2, CTCF, CTNNB1, CYP1A1, DAB2IP, DAXX, DEK, DHCR24, DLX1, DMRT1, DNMT3B, E2F3, EDN1, EGFR, ELK4, EN2, EP300, EPCAM, ERBB2, ERBB3, ERG, ESR1, ETV1, ETV4, EZH2, FASN, FBLN1, FGF2, FGFR1, FLI1, FLNC, FOLH1, FOS, FOXO1, FOXO3, FOXP3, FYN, GADD45A, GATA3, GSK3B, GSTA1, GSTP1, HDAC1, HDAC4, HNF1B, HOXB13, HRAS, HSP90AB1, ID1, IGF1, IGFBP3, IL4, IL6, ILF3, ILK, IREB2, ITGA6, JAK3, JUN, KIT, KLF5, KLK10, KLK2, KLK3, KLK4, LIFR, LOX, LTBP1, MAPK1, MAPK3, MARCKS, MDM2, MDM4, MET, MITF, MLH1, MME, MSMB, MTOR, MUC1, MYBL2, MYC, MYCN, NCOA2, NCOA3, NCOA4, NCOR1, NCOR2, NDRG1, NKX3-1, NKX3-2, NOTCH2, NRG1, PAK6, PAPPA, PARP1, PDGFRA, PGR, PIK3CA, PIM1, PIM2, PLA2G2A, PLAGL1, PRKACA, PRKDC, PSCA, PTEN, PTK6, RAC1, RARB, RB1, RELA, RELN, RUNX2, SATB1, SCGB3A1, SFRP4, SIRT1, SMAD4, SMARCA4, SMARCB1, SNAI1, SNAI2, SOX11, SOX4, SOX9, SPARC, SPDEF, SPINK1, SPOP, SRC, SRD5A2, STAT3, STEAP2, SYK, TARDBP, TCF7L2, TES, TFF3, TGFBR2, TMPRSS2, TMPRSS4, TP53, TP53BP1, TP63, TPX2, TRIM24, TSC2, TWIST1, UBE2C, USP9X, VEGFA, WIF1, WWP2, XPO1, XRCC1, YAP1, ZBTB16, ZNF217, ZNRF3
Column: mmc2.xlsx-Major_Cancers_4GPT-Unnamed_40

Genes (197): ACACA, ACLY, AKT1, ALDH1A1, AMACR, ANXA1, ANXA2, APAF1, AR, ARHGEF12, ATM, ATR, AURKA, AURKB, BAX, BCL2, BCL2L1, BMAL1, BRAF, BRCA1, BRCA2, BUB1, BUB1B, CASP3, CASP8, CASP9, CCND1, CCNE1, CCR7, CCR9, CD24, CD44, CDC20, CDC42, CDH1, CDH2, CDH3, CDK1, CDK12, CDK4, CDK6, CDKN1B, CDKN2A, CENPA, CHD1, CHEK2, CLDN1, CLDN3, CLDN4, CLOCK, COL1A1, COL3A1, CPT1A, CRY1, CRY2, CXCL1, CXCL12, CXCL2, CXCL8, CXCR4, E2F1, E2F3, EGFR, ENO1, EPCAM, ERBB2, ERBB3, ERBB4, ERG, ESR1, ESR2, ETV1, ETV4, ETV5, FABP5, FAS, FASLG, FASN, FGFR1, FGFR2, FGFR3, FN1, FOLH1, FOXA1, GATA2, GPI, HGF, HK2, HOXB13, HPN, IGF1, IGF1R, IGF2, IL6, IL6R, INSR, IRS1, IRS2, ITGA6, ITGB4, JAK2, KLF6, KLK2, KLK3, KLK4, KRAS, KRT14, KRT18, KRT5, KRT8, LDHA, LOX, LOXL2, LUM, MAD2L1, MAOA, MAOB, MCL1, MDM2, MDM4, MET, MMP2, MMP9, MTOR, MYC, NFATC1, NFKB1, NKX2-1, NKX3-1, NR3C1, NRAS, PALB2, PDGFA, PDGFB, PDGFRA, PDGFRB, PER1, PER2, PGR, PIK3CA, PIK3R1, PKM, PLK1, POSTN, PRC1, PRKAR2B, PROM1, PTEN, PTGS2, PTK2, PXN, RAC1, RAD51, RB1, RBM5, RELA, RHOA, RNASEL, S100A2, S100A4, S100A9, SCD, SMAD2, SMAD3, SMAD4, SNAI1, SNAI2, SPOP, SPP1, SRC, SREBF1, SREBF2, STAT3, TGFB1, TGFB2, TGFB3, THBS1, TIMP1, TIMP2, TMPRSS2, TNFRSF10B, TNFRSF1A, TP53, TP63, TP73, TPPP, TRAF2, TWIST1, UBE2C, VEGFA, VEGFB, VEGFC, VIM, WFDC2, ZBTB7A, ZEB1, ZEB2
Column: mmc2.xlsx-Major_Cancers_4GPT-Unnamed_42

Genes (197): AKT1, AKT2, ALDH1A1, AMACR, APC, AR, ARID1A, ARID1B, ATF3, ATM, ATR, AURKA, AURKB, AXIN1, AXIN2, BCL2, BMI1, BRAF, BRCA1, BRCA2, BUB1, BUB1B, CAMK2N1, CCNB1, CCNB2, CCND1, CCND3, CCNE1, CCNE2, CD44, CDC20, CDH1, CDH2, CDK1, CDK4, CDK6, CDKN1B, CDKN2A, CENPA, CENPE, CENPF, CHEK1, CHEK2, CRISP3, CTNNB1, CXCL1, CXCL12, CXCL2, CXCL5, CXCL8, CXCR4, DHFR, DLL1, DNMT1, DNMT3A, DNMT3B, E2F1, E2F2, E2F3, EED, ERBB2, ERBB3, ERBB4, ERG, ETS1, ETS2, ETV1, ETV4, ETV5, EZH2, FANCA, FANCD2, FANCE, FANCI, FASN, FGFR1, FGFR2, FGFR3, FGFR4, FOXA1, FOXM1, FOXO1, FOXO3, GATA2, GDF15, GSTP1, HDAC1, HDAC2, HDAC3, HDAC8, HIF1A, HOXB13, IKBKB, IL1B, IL6, ITGA2, ITGB1, JAG1, JAG2, JAK2, KDM6A, KIF11, KIF20A, KLF4, KLK2, KLK3, KLK4, KLK5, KMT2A, LMNA, LMNB1, LYN, MAD2L1, MAPK1, MAPK14, MAPK3, MAPK8, MCM2, MCM3, MCM4, MCM5, MCM6, MCM7, MDM2, MDM4, MED12, MMP2, MMP7, MMP9, MTOR, MUC1, MUC16, MUC4, MYBL2, MYC, NANOG, NCOA2, NEK2, NFKB1, NKX3-1, NOTCH1, NOTCH2, NOTCH3, NOTCH4, PARP1, PARP2, PCNA, PDGFRA, PDGFRB, PIK3CA, PIK3CB, PIK3R1, PLAU, PLK1, PLK4, POU5F1, PRC1, PTEN, PTK2, RAD51, RAF1, RB1, RBBP4, RBBP7, RBM3, RELA, RICTOR, RPTOR, RRM2, SERPINE1, SLC45A3, SMAD4, SMARCA4, SOX2, SOX9, SPINK1, SPOP, SPP1, SRC, STAT3, SUZ12, SYK, TGFB1, TGFBR2, TIMP1, TIMP2, TIMP3, TIMP4, TMEFF2, TOP2A, TP53, TYMS, UBE2C, VEGFA, VEGFB, VEGFC, VIM
Column: mmc2.xlsx-Major_Cancers_4GPT-Unnamed_43

Genes (183): ABL1, ABL2, AFF1, AHR, AKT2, ALOX12B, ANKRD26, ARHGAP26, ASXL1, ATIC, AURKA, AXL, BAALC, BAX, BAZ2A, BCL11A, BCL2, BCL6, BCR, BIRC3, BLNK, BTG1, BTK, BTLA, CALR, CBFB, CBL, CBX3, CCND3, CD19, CD22, CD33, CD34, CD38, CD44, CDK6, CDKN1B, CDKN2A, CDKN2B, CEBPA, CEBPE, CELF2, CNOT3, CRBN, CRKL, CRLF2, CSF3R, CUX1, CXCR4, DDR2, DDX10, DNMT3A, DOT1L, ELANE, ELL, ERG, ETV6, EZH2, FBXW7, FES, FLT3, FOXO1, FOXP1, FYN, GALE, GATA1, GATA2, GATA3, GFI1, GFI1B, GSK3B, H3-3A, HDAC7, HDAC9, HES1, HIP1, HOXA10, HOXA11, HOXA9, IDH1, IDH2, IKZF1, IKZF2, IKZF3, IL21R, IL2RG, IL3, IL3RA, IL7R, ILK, IRF8, JAK2, JAK3, KIT, KITLG, KLF1, KLF2, KMT2A, KRAS, LCK, LEF1, LMO1, LMO2, LYL1, MDM2, MDM4, MECOM, MEN1, MLLT10, MLLT3, MN1, MPL, MSH2, MTOR, MUC1, MYC, NF1, NFATC1, NFE2, NFKBIE, NOTCH1, NPM1, NRAS, NSD2, NUP98, P2RY8, PALB2, PAX5, PCGF2, PHF6, PIK3CD, PIK3R1, PIM1, PML, PRDM16, PRPF8, PTEN, RAD21, RASGRP1, RB1, RBM15, RHOH, RPGR, RPL22, RUNX1, RUNX1T1, SBDS, SETD2, SF3B1, SH2B3, SH3GL1, SKIL, SLC19A1, SMARCA4, SOCS1, SPI1, SRF, STAG2, STAT3, STAT5B, STAT6, STIL, SYK, TAL1, TAL2, TBL1XR1, TCF3, TCL1A, TET2, TOP2A, TP53, TP53BP1, TP63, TPM3, TRIB1, TRIB2, TRIM33, U2AF1, UBTF, USP9X, WT1, XPO1, ZMYM2
Column: mmc3.xlsx-Major_Cancers_4GPT-Table_S3_Marker_genes_of_major_cancer_types_at_time_2_related_to_STAR_Methods

Paper: PMC12461658 (part 2 of 4)
